Paper: PMC8656224
Gene lists read by software from the paper's tables and supplementary files (Rummagene). Names were converted to human gene symbols, whatever the organism studied; row order is not kept.

Column: DataSheet2.docx-2-Gene
Caption: Click here for additional data file
Genes (6): ABCB11, NR1H4, ABCA1, CYP8B1, CYP7A1, SLC10A1
